Paper: PMC6713202
Gene lists read by software from the paper's tables and supplementary files (Rummagene). Names were converted to human gene symbols, whatever the organism studied; row order is not kept.

Column: NIHMS1530609-supplement-Supplementary_Table_1.xlsx-Gene-to-ClusterID-Extended_Data_Table_1_Gene-cluster_associations
Caption: involved in TEFF, TMEM and TEX differentiation (Fig. 1c, Extended Data Fig. 1a and **Supplementary Table 1**)
Genes (912): KIN, EZH1, EP300, LRRFIP2, EIF3G, DDB2, AARSD1, TRAPPC2, HDGFL2, WDR3, ARFGAP2, NOP58, TRAPPC1, SF3A3, CHD1, EPM2AIP1, EIF2A, MEX3C, E2F1, SETX, PSMD14, CD2BP2, HINT3, SETDB1, SBDS, H2BC3, SMAD5, EID2B, SETD6, EXO1, PRIM1, YWHAZ, SETD2, H2AC25, ATXN7, GABPA, ETV3, CTBP1, BAZ2B, H1-4, NUP35, PAK2, AFF1, GTF2E2, NANOS1, SMARCA2, PPARGC1B, ZCCHC7, RPS5, BAZ2A, VRK1, ARID5A, PCBP1, SNRNP70, MTF2, RPA3, ASH1L, LCOR, PHC3, ATP6V1B2, MSL2, MAX, PER1, RPL13, AIMP1, ATAD5, TIPIN, EPC1, PRKDC, PDCD11, MYBL2, CPSF3, BDP1, ARAP2, NUP98, RAD23B, NFYB, MBD4, ABT1, CLOCK, NOP10, HSPA1A, ZFAND1, TAF8, ZMAT2, SLBP, CPSF7, SAP30L, TCERG1, RRP9, INO80C, RPS14, DNAJC1, RFC4, TFDP1, EXOSC5, TAF10, THOC1, RIOX2, APEX1, HTATSF1, HIVEP2, H2AX, MORF4L2, ZHX2, RAD1, SIRT2, PAXIP1, MAK16, SMC5, BRWD1, DTX3L, LARP1, EIF3D, LARP7, CHAF1A, NMI, SRCAP, TAF5, E2F6, PA2G4, HMGN2, G3BP1, ZFP1, SETBP1, E2F4, TSC22D3, MCM2, MYSM1, ACADM, MYEF2, SF3B3, DPY30, RAD54L, EIF2B3, CEBPB, POGZ, TCF4, E2F8, TET1, ZBTB44, HP1BP3, SRP19, GRHL3, GADD45A, MSH2, ZMYM5, RAD52, RAD50, CNBP, LSM6, FOXJ2, CHAF1B, PHF21A, PCNA, H1-1, APOBEC1, DICER1, NARS1, EIF4E3, H2AZ1, N4BP1, DCLRE1C, GFM2, MRPL23, DDB1, ZFAND2A, HIVEP1, EXOSC2, PRMT7, BRMS1L, ZGPAT, LIG4, HLTF, JMJD1C, PCF11, DCP1A, H2AZ2, BCLAF1, MSH3, LCORL, ATF7IP, GMEB2, GPATCH4, TFPT, P2RY13, YEATS2, MCM3, OPTN, CARHSP1, PARP2, CIRSR, DEK, STAT1, NFX1, MRPL4, TARS1, BUB1, EXOSC8, YWHAE, PRPF4, RCBTB1, ALKBH1, ID2, RAD51, ELP1, NIPBL, EID2, NFYA, SMC6, CHUK, NONO, NSD2, MBNL3, SETDB2, SP110, CIT, SPOP, CBX1, STRBP, NFRKB, IRF7, LSM4, ATN1, ERCC6, PRKCD, EEFSEC, L3MBTL3, KARS1, CRY1, GTF2I, GCH1, ETS2, SND1, FOXO3, NCAPD3, KAT5, TOP1, RCC2, RBBP7, MRPL13, CPSF4, BARD1, POLN, TET2, NEDD8, RAD54B, HDAC2, PARP9, SGF29, ARID5B, EIF3B, OGT, SCML4, HMGB2, PWP1, SENP1, AQR, PYHIN1, RTEL1, NFXL1, ANP32E, MCM6, PHIP, NNT, SPIC, PSMC3IP, CRTC2, PRDM2, TFAM, GTF2F1, TRMT2B, BAP1, TRA2B, ERCC3, MIER3, SMYD3, RPS3, GEN1, PRPF8, XPA, ZC3H12C, RARG, ASF1B, HMG20A, SETD7, TLE4, MYB, BCL11B, PPP4R2, EEF1G, IKZF2, RPP30, MCM9, HYI, UBE2A, MCM8, MATR3, RIC8B, POLB, RB1, PPM1G, H2BC21, GCDH, TAF9, EIF4E2, TET3, ASXL2, SMAD7, INTS11, NAT10, GNPTAB, SP140, ZRSR2, HJURP, GPN1, RBBP6, ISG15, PRPF40A, ACAT1, GAR1, EEF2, ABCF1, RBM22, EIF3L, APOBEC2, TOP2B, HIF1A, LIG1, GPN3, SMOX, ILF3, TARS3, AURKA, ERAL1, TBX21, SUZ12, COPS5, RCCD1, CDK9, XDH, THAP3, DARS2, AFF3, CTCF, ELF1, PRPF39, IKZF3, MRPL18, IRF2, RPS6KA3, PHTF2, RPLP0, AFF4, MYBBP1A, IRF8, PDS5A, SMYD2, TLK2, THOC2, SMARCA5, MPND, EYA2, SHARPIN, XTBD1, METAP2, SIN3A, TTK, GMEB1, EIF4G1, POP4, NFYC, METAP1, JUNB, UTP6, KLHL6, MYCBP2, RUVBL1, LBR, CHD1L, ATAD2, TCF7, NSD3, RFX7, PKN1, NARS2, ERH, KAT2A, ZNHIT1, TTF2, EZH2, GATAD2B, ARID2, MRPL11, BAZ1B, SMAD4, DNA2, DZIP1, TOPBP1, OAS2, FLI1, PHF12, KDM3A, TSR1, U2AF2, KMT5A, TAF5L, XRCC5, RILPL2, H2BC9, JDP2, NFE2L2, WDHD1, MDM4, SMAD1, ATXN7L3, NSL1, STK4, EXOSC7, CHD9, METTL4, FOXP1, H3-3A, FBRS, TIPARP, PARP11, INTS6, HMGA1, NFAT5, BLM, RFC1, EIF2B5, RAD54L2, PDCD4, HIRIP3, USP21, ATAD2B, EPRS1, H1-2, IVD, NOC3L, NUDT21, CDK2, ARL6IP4, PEPD, CSNK2A1, LAS1L, ABCF2, YWHAB, ELP3, BZW1, CHD3, TAF9B, CUL4B, HAT1, SNRPD3, UHRF1, HDAC3, TRA2A, RBBP4, POLE3, NCAPD2, EOMES, HEATR1, LSM7, LUC7L2, MBD3, UBE2T, MXD3, HCFC1, ZBED4, APPL2, KDM5B, RYBP, ASAP1, MLH1, NR4A3, KMT5B, ASXL1, RMI1, JMJD8, ATP5F1B, PUM2, STAT2, NSUN2, FOXK1, PPRC1, NR3C1, CDK2AP1, THOC5, PNPT1, OCEL1, NCOA3, HCLS1, PARP14, JARID2, NCOA1, CHRAC1, BRCA2, BPTF, HMGB1, CYB5R3, SMAP1, E2F7, USP3, PRKAB2, PRMT1, RAE1, VPS72, PRKRIP1, ATR, ZMYND19, MDC1, DNMT1, FHL2, HMGB3, E2F3, RNH1, EPAS1, PRM3, KAT2B, UBD, LIN9, RPLP1, MRPS7, ABCE1, ALKBH8, SMARCD1, PCGF5, PDP1, DMTF1, RPL18, GTF2B, DZIP3, NUCLEOLIN, NASP, GTPBP2, RCBTB2, AURKB, SPTY2D1, CPEB2, IRF4, ACADL, ELP2, GLYR1, MRPL44, RECQL, H2BC14, TUFM, RCOR1, TRIM33, POLD4, RARA, H2AC6, ARID4A, RBBP8, U2AF1L4, DSCC1, BRD1, RREB1, QRICH1, MTA3, MTRF1, MAP3K7, TRNT1, CDC6, HIF1AN, PRDM1, TCF7L2, ARID1A, BAZ1A, XPC, H1-5, HELLS, SNRPD1, MARVELD2, EXOSC9, UBR5, MYC, HDGF, BRIP1, RPL12, PUM1, ZFP90, ING5, PRKAB1, CHEK1, MCM5, ELL2, FANCM, EIF3H, DDIT3, YARS1, ETV6, IGF2BP3, MCEE, SNAPC5, ERCC6L, HUWE1, CDK7, GPBP1L1, ZMYM4, IRAK3, IRF1, DNTTIP2, CSTF2T, RAD51C, MTO1, TCF12, TDG, PRMT5, MASTL, CYB5R4, GTF3C5, IRF9, PAIP1, EIF3C, MRPS11, CARM1, GON4L, REST, METTL14, MTRF1L, KDM5A, FUS, ZMYND11, LRPPRC, BZW2, UBE2H, TFDP2, CBX5, ZC3HAV1, IMP3, NBN, AGFG1, H2AC4, HDAC4, OTUD4, SAP18, RFC5, PARN, SF3A1, TLR7, EXOSC1, GATAD2A, UBE2N, UCHL5, SETD1B, UHRF2, XRCC6, RBMX2, LEF1, NOD1, U2AF1, LITAF, SMARCC1, SMAD3, ZMYM2, ARID4B, BRCA1, EMG1, RLIM, SAP30, STAT3, CRLF3, EIF3I, CBX7, CUX1, RPS6KA5, POLA2, NHP2, CPSF6, POLE2, RCC1, LSM3, NUCB1, TRMT6, LUC7L, ZRANB3, TSC22D2, PDS5B, PCGF1, SF1, H2AC1, NEIL3, ACTL6A, TCF20, GPN2, PHF3, EEF1B2, CHD4, ENOX2, OTUD1, C1D, DKC1, NCBP2, E2F2, SMARCA4, SPRY2, ALS2, ATXN3, PRPF31, ATF7, HDGFL3, TOX2, TOX, TAF6, DCLRE1B, LSM2, TAF1, SNRPA, RBM26, PHF10, ARID1B, RFX3, SHPRH, CENPA, BMAL1, FBL, NSD1, NCBP1, UPF2, DARS1, NR4A1, FOXO1, WDR82, XRN1, PBK, TAF12, SMARCD2, ATP6V1A, EIF5A, MDM2, LEO1, MGA, ID3, YRDC, ABRAXAS2, POLR2D, DCLRE1A, MED27, MSL3, HERC1, CUL2, RFC3, SUV39H1, MRPL16, SSRP1, TNFAIP3, CDCA5, HASPIN, ASF1A, MBNL2, TAF7, CNOT6L, MLLT10, KDM4A, YJU2B, PARP1, SENP3, UBR7, H3C1, MCM7, CREBBP, HNRNPF, OTUD6B, NR4A2, BRD9, POLE4, NUFIP1, BTF3L4, EIF2S2, IKZF1, E2F5, RRP8, YEATS4, DDX21, NR2C2, BRCC3, ACTR6, MXD4, EIF5, EIF3F, PARP12, NAP1L4, MCM10, MRPL1, WDR77, ZCCHC8, STAT4, DNMT3A, TRAPPC4, NR1D2, EFTUD2, ELK3, RUVBL2, PATL1, ILF2, MSH6, MLLT3, SMARCB1, FIZ1, CHD6, ACADVL, ABCF3, IMP4, MXD1, SMAP2, HDAC1, TAF2, UBA52, SERTAD1, MACROH2A1, CRTC3, GSPT1, MRPS6, PTAFR, BACH2, SNAPC4, KHSRP, FOXM1, MCM4, ATP5F1A, ZFP69, EHMT1, NFE2L3, PHF20L1, EPC2, MAPKAPK3, PREB, SIRT1, XPOT, GADD45B, TEF, RFC2, CHD2, PCGF6, RORA, SATB1, WDR5, YAF2, LSM8, HNRNPH3, MEAF6, NUCB2, CDCA4, ELK4, GMPPA, SWAP70, SUV39H2, GTPBP1, SFMBT1, PPP2CA, XPNPEP1, ZFP36L1, UBC, HEMK2, STAG1, ING3, MXI1, USP11, MBD5, PRKCA, INO80E, BABAM2, MLXIP, SIRT7, EIF4B, ATM, DPF2, IRAK2, SPAG7, POLQ, LDB1, CNOT6, RRN3, ABRAXAS1, HNRNPH2, NFIL3, RNF2, P2RY14, SRBD1, BCOR, JAK2, CUL1, RBL2, FMR1, NUPR1, MYCBP, MTIF3, G2E3, CBX3, EIF2S1, PPP4C, POLD2, PMS2, JUN, NOP56, RNPS1, ZHX1, PDLIM1, EIF4H, UBTF, XPO5, NAP1L1, INCENP, HMGXB4, ATOH1, ADAP1, CPSF2, THAP6, PRKAA1
